Paper: PMC6602520
Gene lists read by software from the paper's tables and supplementary files (Rummagene). Names were converted to human gene symbols, whatever the organism studied; row order is not kept.

Column: gkz428.nxml--Unnamed_0
Caption: entire gene rank of the expanded and non-expanded networks are shown in Supplementary Tables S1–**4**  The expanded genes validation using the PubMed article term-to-term co-citations and network semantic relationship validationUBCAPPMYCHDAC1SUMO1SRCABL1FYNPCNAEP300GRB2CREBBPEGFESR1
Genes (10): CCND1, AKT1, PLK1, TP53, RB1, RAC1, CTNNB1, EGFR, PIK3CA, PIK3R1

Column: gkz428.nxml--Gene
Genes (14): GRB2, HDAC1, APP, UBC, EP300, PCNA, FYN, CREBBP, SUMO1, SRC, ESR1, EGF, MYC, ABL1
